Paper: PMC8500713
Gene lists read by software from the paper's tables and supplementary files (Rummagene). Names were converted to human gene symbols, whatever the organism studied; row order is not kept.

Column: elife-70557-supp2.xlsx-HUDEP2_3HS_Del_DE_genes-Unnamed_0
Caption: regulators (BCL11A, ZBTB7A (LRF), ELF2AK1 (HRI), ATF4, ZNF410, and NFIX) (Figure 2B and D, **Supplementary file 1**)  Differential expressed genes in 3'HS1 deletion and inversion clones.Differential expressed genes ( |log2Fold change| >1 and p-value <0.01) in 3'HS1 deletion and inversion clones
Genes (259): AACS, ACAP1, AGPAT4, AK7, AKAP12, ALDH1A1, ALOX12, AMHR2, ANKRD18A, ANO1, ANXA1, APLNR, APPL1, AQP1, ARHGAP5, ARHGEF37, ASPNAT, AXL, B3GALNT1, BCAM, BCL2L15, BEX2, BEX3, BOK, C11orf21, C14orf39, CA11, CA13, CABLES1, CAMK2D, CAVIN1, CDH6, CDKN1A, CEP15, CFAP161, CFAP54, CHN1, CHN2, CHPF, CHSY3, CLCF1, CLIP2, CNN3, COL15A1, COL2A1, COL9A2, COLQ, CORO2A, COX6B2, CPED1, CPLANE1, CPVL, CR1L, CREB3L1, CRYM, CTH, CYP1B1, CYTL1, DDN, DHRS3, DOCK5, DPF1, DZIP1, EFNA1, EHD2, EMID1, EPAS1, ERO1B, EVA1C, F2RL3, FAM13A, FAM162B, FAM20C, FAM78A, FCGRT, FGFRL1, FHL2, FMNL3, FYN, GAB2, GAMT, GASK1B, GBP2, GDF15, GFOD1, GGT1, GIPC2, GMFG, GPR161, GPSM1, H1-2, H2BC3, H3-7, HBE1, HBG1, HBG2, HBZ, HMOX1, HPGD, HSPA2, HSPG2, HUNK, ICAM1, ICOSLG, ID3, ID4, IGF2BP1, IL12RB1, IL18, IL40, IL4R, IQSEC3, ISL2, ITGA5, ITGB5, ITGB7, ITM2A, ITPKB, JAKMIP1, KCNE1, KRT13, KRT19, KSR1, LAMC3, LCP1, LCP2, LGALS3BP, LIF, LIN28B, LMO7, LRAT, LRP1, LRP12, LRRC14B, LRRC7, LRTM2, MAL, MAP3K5, MDGA1, MELTF, MFGE8, MFSD6, MGST1, MT1G, MTCL1, MYLK3, MYO18B, MYO6, NCS1, NDRG1, NEBL, NECTIN1, NELL2, NETO2, NT5E, NTRK1, NXF3, OBSL1, OR2AT4, OTX1, P2RX7, PACSIN1, PALM, PANX2, PAQR8, PCDH1, PCDH9, PDE3A, PDK4, PEG3, PERP, PHETA2, PIK3CG, PIP4P2, PLAGL1, PLEC, PLEKHH2, PLS3, PLXNB3, PMP22, PNMT, POU3F2, PPM1E, PPP4R1, PRSS8, PRXL2A, PTGS1, PTPRC, RARG, REC8, REEP6, RENBP, RFTN1, RGS20, RHOC, RIIAD1, RNLS, RPL3L, RPS6KA2, RTN2, RUNDC3A, RYR3, SAMD9, SAMSN1, SATB1, SCN2A, SEMA3E, SEMA4D, SERPINB1, SERPINB6, SH2D6, SH3BGRL2, SHB, SLC16A10, SLC29A2, SLC37A1, SLC50A1, SLFN11, SLFN12, SLFN13, SMAD5, SNCA, SPIN3, STXBP6, SYK, TANC1, TBC1D1, TCEAL9, TEAD4, TFAP2A, TLN2, TMCC3, TMEM45A, TNIK, TNNI3, TNNT1, TNS1, TOP6BL, TRIM10, TSPAN32, TTLL13, UACA, VAT1, VENTX, VIM, VLDLR, WIPF1, WSCD2, ZEB1, ZFPM2, ZGLP1, ZMIZ1, ZNF141, ZNF354C, ZNF441, ZNF467, ZNF563, ZNF572, ZNF697

Column: elife-70557-supp2.xlsx-HUDEP2_3HS_Iverstion_DE_genes-Unnamed_0
Genes (46): ARHGAP32, CYB5A, EPS8, FAT1, GIPC2, H1-2, HBG2, HR, ITGB5, MALT1, MAP7D2, OR52A5, PEG3, PLS3, PLXNA2, POMC, PTPRK, RRAS2, SERPINB1, SFMBT2, SLC2A14, SMPX, SNCA, SP9, TFAP2A, TMEM233, ZFP28, ZIK1, ZNF141, ZNF229, ZNF347, ZNF354C, ZNF44, ZNF470, ZNF471, ZNF528, ZNF563, ZNF568, ZNF615, ZNF677, ZNF71, ZNF726, ZNF738, ZNF799, ZNF829, ZSCAN18
